Gene lists read by software from the paper's tables and supplementary files (Rummagene). Names were converted to human gene symbols, whatever the organism studied; row order is not kept.

Genes (86): ABCG1, ABI2, ADAR, ADARB1, AKT1, ANXA11, ANXA5, ARAP1, ARF4, ARRB2, ATF6, ATP10D, AZI2, BUB1, CD40, CDC5L, CEP57, CNOT6L, COX4I1, CTSB, DDB1, DDX17, DUSP22, EGR2, EIF1AX, ERBB2, ETS1, EZR, FOXO1, GATA3, GDI2, HDGF, HEY1, HIF1A, HINT1, HIPK1, HOXA11, IL6ST, INPP5B, IRAK1, KLHL20, KRIT1, LCLAT1, LITAF, MACF1, MAN1A2, MAPK1, MAPK14, MAPK8, MTPAP, MYC, NCK1, NCSTN, PAM, PARK7, PPP1CC, PRDM1, PTPRC, RAB14, RAB1A, RAC2, RBPJ, RFTN1, RNMT, RPL31, RPS18, RPS25, RPS6KA2, RUNX1, SMARCA4, SOCS6, SON, SPRED1, STAT1, STAT2, STAT6, SUMO1, TAB2, TLE3, TNFAIP3, TRAF6, VCP, WDR1, XPO1, YWHAZ, ZFP36L1
Column: 6783659.f1.docx-0-Supplementary_Table_1_LIST_OF_THE_87_HRGs
Caption: Supplementary Table 1: list of the 87 HRGs. Supplementary Table 2: predicting the targets and corresponding drugs for the HRGs by GREP  Click here for additional data file

Genes (10): AKT1, CD40, DUSP22, EGR2, FOXO1, GATA3, HIF1A, IL6ST, SUMO1, XPO1
Column: CMMM2022-6783659.nxml--HRG
Caption: and found that these HRGs might also be close to RA or autoimmunity diseases (**Table 2**)  Information of some HRGs without direct evidence linking to RAPTPRCANXA11SPRED1PRDM1BUB1LCLAT1AZI2GDI2CNOT6LRFTN1

Genes (10): ANXA11, AZI2, BUB1, CNOT6L, GDI2, LCLAT1, PRDM1, PTPRC, RFTN1, SPRED1
Column: CMMM2022-6783659.nxml--HRGs

Paper: PMC8820924
